Source: Rummagene, which extracts columns of genes from supplementary tables. Genes are given as human symbols even where the study used another organism, and not in the table's order.

Genes (13): ACOT6, ACSBG2, ALOX12, CYP4B1, D2HGDH, DPEP2, ELOVL2, FASN, HACD3, HACL1, PDHB, RDH11, TBXAS1
Column: medi-103-e37207-s004.pdf-0-ELOVL2

Genes (11): ACACB, ACOT6, ACSBG2, ALOX12, BMPR1B, CPT1B, CYP4B1, D2HGDH, ELOVL2, FASN, RDH11
Column: medi-103-e37207-s004.pdf-1-ACSBG2

Genes (11): ACSBG2, ALOX12, AUH, CPT1B, CYP4B1, D2HGDH, ELOVL2, ELOVL4, FASN, HACD3, SDHD
Column: medi-103-e37207-s004.pdf-2-FASN

Genes (10): ACOT6, ACOT8, ACSBG2, ALOX12, CPT1B, CYP4B1, D2HGDH, ELOVL2, FASN, RDH11
Column: medi-103-e37207-s004.pdf-3-ALOX12

Genes (15): ACADVL, ACOT6, ACSBG2, ALOX12, CPT1B, CYP4B1, D2HGDH, ELOVL2, ELOVL4, FASN, HACD3, LGALS1, PHYH, RDH11, SDHD
Column: medi-103-e37207-s004.pdf-4-D2HGDH

Genes (14): ACADM, ACOT6, ACSBG2, ALOX12, CPT1B, CRYZ, CYP4B1, D2HGDH, EHHADH, ELOVL2, FASN, HIBCH, HSD17B3, SLC27A2
Column: medi-103-e37207-s004.pdf-5-1

Genes (14): ACAA2, ACOT6, ACSBG2, ALDH3A2, ALOX12, BMPR1B, CPT1B, CYP4B1, D2HGDH, ELOVL2, ETFDH, FASN, HIBCH, SLC27A2
Column: medi-103-e37207-s004.pdf-6-ELOVL2

Genes (13): ACACB, ACSBG2, AUH, BMPR1B, CYP4B1, ELOVL2, ELOVL4, FASN, HACD3, HACL1, PDHB, PRKAG2, RDH11
Column: medi-103-e37207-s004.pdf-7-MMUT

Genes (8): ACSBG2, ALOX12, CPT1B, CYP4B1, D2HGDH, ELOVL2, FASN, HSD17B3
Column: medi-103-e37207-s004.pdf-8-FASN; medi-103-e37207-s004.pdf-50-D2HGDH; medi-103-e37207-s004.pdf-67-1; medi-103-e37207-s004.pdf-110-FASN; medi-103-e37207-s004.pdf-124-BMPR1B; and 2 more

Genes (8): ACOT6, ACSBG2, ALOX12, BMPR1B, CYP4B1, ELOVL2, ENO3, FASN
Column: medi-103-e37207-s004.pdf-9-ALOX12

Genes (10): ACOT6, ACSBG2, ALOX12, CYP4B1, DPEP2, ELOVL2, ELOVL4, FASN, PRKAG2, RDH11
Column: medi-103-e37207-s004.pdf-10-ELOVL2

Genes (13): ACACB, ACOT6, ACSBG2, ALOX12, BMPR1B, CPT1B, CYP4B1, D2HGDH, ELOVL2, FASN, HSD17B3, PRKAG2, RDH11
Column: medi-103-e37207-s004.pdf-11-ACOT6

Genes (9): ACOT6, ACSBG2, ALOX12, BMPR1B, CPT1B, CYP4B1, ELOVL2, FASN, HSD17B3
Column: medi-103-e37207-s004.pdf-12-1; medi-103-e37207-s004.pdf-234-FASN

Genes (14): ACACB, ACSBG2, ALOX12, AUH, BMPR1B, CBR4, CYP4B1, ELOVL2, ELOVL4, HACD3, HACL1, PHYH, RDH11, SDHD
Column: medi-103-e37207-s004.pdf-13-PRKAA2

Genes (10): ACOT6, ACSBG2, ALOX12, BMPR1B, CPT1B, CYP4B1, ELOVL2, ELOVL4, FASN, HSD17B3
Column: medi-103-e37207-s004.pdf-14-FASN

Genes (15): ACACB, ACADL, ACADVL, ACOT6, ACSBG2, ALOX12, CYP1A2, CYP4B1, ELOVL2, ENO3, FASN, HACL1, NDUFAB1, PCBD1, PHYH
Column: medi-103-e37207-s004.pdf-15-D2HGDH

Genes (11): ACADVL, ACOT6, ACSBG2, ALOX12, BMPR1B, CPT1B, CYP4B1, D2HGDH, ELOVL2, FASN, HSD17B3
Column: medi-103-e37207-s004.pdf-16-ACOT6; medi-103-e37207-s004.pdf-220-CYP4B1; medi-103-e37207-s004.pdf-292-ACSBG2

Genes (13): ACACB, ACOT6, ACSBG2, ALOX12, BMPR1B, CBR4, CPT1B, CYP4B1, D2HGDH, ELOVL2, FASN, PDHB, PRKAG2
Column: medi-103-e37207-s004.pdf-17-HSD17B3

Genes (12): ACACB, ACOT6, ACSBG2, ADH1A, ADH4, ALOX12, CYP4B1, ELOVL2, FASN, PON1, RDH11, RDH16
Column: medi-103-e37207-s004.pdf-18-ELOVL4

Genes (13): ACACB, ACADVL, ACOT6, ACSBG2, ALOX12, BMPR1B, CPT1B, CYP4B1, D2HGDH, ELOVL2, FAAH, FASN, HSD17B3
Column: medi-103-e37207-s004.pdf-19-ALOX12

Genes (14): ACSBG2, ALOX12, AUH, BMPR1B, CPT1B, CYP4B1, D2HGDH, ELOVL2, ELOVL4, FASN, HACD3, HSD17B3, RDH11, SDHD
Column: medi-103-e37207-s004.pdf-20-FASN

Genes (10): ACOT6, ACSBG2, ALOX12, CYP4B1, D2HGDH, ELOVL2, FAAH, FASN, HSD17B3, PTGS2
Column: medi-103-e37207-s004.pdf-21-ELOVL2

Genes (10): ACSBG2, ALOX12, CPT1B, CYP4B1, D2HGDH, ELOVL2, FASN, HSD17B3, HSD17B8, PRKAA2
Column: medi-103-e37207-s004.pdf-22-ACSBG2

Genes (7): ACSBG2, ALOX12, CPT1B, CYP4B1, ELOVL2, FASN, HSD17B3
Column: medi-103-e37207-s004.pdf-23-ELOVL2

Genes (8): ACOT6, ACSBG2, ALOX12, CPT1B, CYP4B1, D2HGDH, ELOVL2, FASN
Column: medi-103-e37207-s004.pdf-24-ACSBG2; medi-103-e37207-s004.pdf-123-FASN; medi-103-e37207-s004.pdf-240-ACSBG2

Genes (7): ACOT6, ACSBG2, ALOX12, CYP4B1, ELOVL2, FASN, HSD17B3
Column: medi-103-e37207-s004.pdf-25-ALOX12; medi-103-e37207-s004.pdf-254-ELOVL2

Genes (16): ACOT6, ACSBG2, ADH1A, ADH1B, ADH1C, ADH4, ALOX12, CPT1B, CYP1A2, CYP4B1, D2HGDH, ELOVL2, FABP1, HSD17B3, PON1, RDH16
Column: medi-103-e37207-s004.pdf-26-CPT1B

Genes (11): ACACB, ACOT6, ACSBG2, ALOX12, BMPR1B, CBR4, CYP4B1, ELOVL2, FASN, HSD17B3, SUCLG1
Column: medi-103-e37207-s004.pdf-27-CYP4B1

Genes (10): ACOT6, ACSBG2, ALOX12, CPT1B, CYP4B1, D2HGDH, DPEP2, ELOVL2, FASN, HSD17B3
Column: medi-103-e37207-s004.pdf-28-BMPR1B

Genes (16): ACACB, ACADVL, ACOT8, ALOX12, AUH, BMPR1B, CPT1B, D2HGDH, GCDH, HACD3, HSD17B3, PDHB, PRKAA2, PRKAG2, RDH11, SDHD
Column: medi-103-e37207-s004.pdf-29-ACOT6

Genes (12): ACACB, ACOT6, ACSBG2, ALOX12, BMPR1B, CPT1B, CYP4B1, D2HGDH, ELOVL2, ELOVL4, FASN, RDH11
Column: medi-103-e37207-s004.pdf-30-HACL1; medi-103-e37207-s004.pdf-270-BMPR1B

Genes (12): ACACB, ACOT6, ACSBG2, ALOX12, AUH, BMPR1B, CPT1B, CYP4B1, ELOVL2, ELOVL4, FASN, RDH11
Column: medi-103-e37207-s004.pdf-31-ALOX12

Genes (9): ACADVL, ACSBG2, ALOX12, CPT1B, CYP4B1, D2HGDH, ELOVL2, FASN, HSD17B3
Column: medi-103-e37207-s004.pdf-32-CYP4B1; medi-103-e37207-s004.pdf-58-ENO3; medi-103-e37207-s004.pdf-96-ELOVL2; medi-103-e37207-s004.pdf-136-CPT1B

Genes (12): ACADVL, ACOT6, ACSBG1, ACSBG2, ALOX12, BMPR1B, CPT1B, CYP4B1, D2HGDH, ELOVL2, FASN, HSD17B3
Column: medi-103-e37207-s004.pdf-33-ALOX12

Genes (12): ACOT6, ACSBG2, ALOX12, BMPR1B, CBR4, CPT1B, CYP4B1, D2HGDH, ELOVL2, FASN, HSD17B3, PRKAA2
Column: medi-103-e37207-s004.pdf-34-D2HGDH

Genes (17): ACOT8, ACSBG2, ALOX12, AUH, CYP4B1, ELOVL2, FASN, GCDH, HACD3, HACL1, HSD17B8, NDUFAB1, PDHB, PHYH, PRKAG2, SDHD, SUCLG1
Column: medi-103-e37207-s004.pdf-35-ACOT6

Genes (7): ACSBG2, ALOX12, CPT1B, CYP4B1, D2HGDH, FASN, HSD17B3
Column: medi-103-e37207-s004.pdf-36-ELOVL2

Genes (10): ACADVL, ACOT6, ACSBG2, ALOX12, CPT1B, CYP4B1, D2HGDH, ELOVL2, FASN, HSD17B3
Column: medi-103-e37207-s004.pdf-37-ENO3; medi-103-e37207-s004.pdf-46-CYP4B1; medi-103-e37207-s004.pdf-178-D2HGDH; medi-103-e37207-s004.pdf-287-ACSBG2

Genes (11): ACOT6, ALOX12, BMPR1B, CPT1B, CYP4B1, D2HGDH, ELOVL2, ELOVL4, FASN, PRKAA2, RDH11
Column: medi-103-e37207-s004.pdf-38-ACSBG2

Genes (11): ACOT6, ACSBG2, ALOX12, BMPR1B, CYP4B1, ELOVL2, FASN, HACD3, HACL1, PDHB, PRKAG2
Column: medi-103-e37207-s004.pdf-39-CYP4B1

Genes (18): ACACB, ACADVL, ACOT6, ACSBG1, ACSBG2, CPT1B, CYP4B1, D2HGDH, ELOVL2, ENO3, HACD3, HSD17B3, PCBD1, PDHB, PRKAG2, RDH11, SERINC1, SUCLG1
Column: medi-103-e37207-s004.pdf-40-ELOVL4

Genes (14): ACACB, ACADL, ACADVL, ACOT6, ACSBG2, ALOX12, AUH, BMPR1B, CYP4B1, ELOVL2, ELOVL4, FAAH, FASN, RDH11
Column: medi-103-e37207-s004.pdf-41-FASN

Genes (14): ACACB, ACOT6, ALOX12, AUH, BMPR1B, CPT1B, D2HGDH, ELOVL4, ENO3, HACD3, HSD17B3, PRKAG2, RDH11, SDHD
Column: medi-103-e37207-s004.pdf-42-FASN

Genes (14): ACACB, ACOT6, ACSBG2, ALOX12, AUH, CBR4, CPT1B, D2HGDH, ELOVL2, ETFDH, HSD17B3, MMUT, PRKAA2, SDHD
Column: medi-103-e37207-s004.pdf-43-CPT1B

Genes (10): ACSBG1, ACSBG2, ALOX12, CBR4, CYP4B1, ELOVL2, FASN, MMAA, PRKAA2, PRKAG2
Column: medi-103-e37207-s004.pdf-44-CYP4B1

Genes (9): ACOT6, ACSBG2, ALOX12, CPT1B, CYP4B1, D2HGDH, ELOVL2, FASN, PCBD1
Column: medi-103-e37207-s004.pdf-45-ENO3

Genes (6): ACADVL, ACSBG2, ALOX12, CYP4B1, ELOVL2, FASN
Column: medi-103-e37207-s004.pdf-47-D2HGDH

Genes (11): ACOT6, ACSBG2, ALOX12, CPT1B, CYP4B1, D2HGDH, DPEP2, ELOVL2, FASN, HSD17B3, PDHB
Column: medi-103-e37207-s004.pdf-48-CYP4B1

Genes (17): ACAA2, ACACB, ACOT6, ACSBG2, ALDH3A2, ALOX12, AUH, BMPR1B, CYP4B1, EHHADH, FASN, HIBCH, PCBD1, PRKAG2, RDH11, SLC27A2, SUCLG1
Column: medi-103-e37207-s004.pdf-49-ELOVL2

Genes (11): ACOT6, ACSBG2, ALOX12, BMPR1B, CBR4, CPT1B, CYP4B1, ELOVL2, ENO3, FASN, HSD17B3
Column: medi-103-e37207-s004.pdf-51-D2HGDH

Genes (9): ACOT6, ACSBG2, ALOX12, BMPR1B, CPT1B, CYP4B1, D2HGDH, ELOVL2, FASN
Column: medi-103-e37207-s004.pdf-52-FASN; medi-103-e37207-s004.pdf-54-ELOVL2; medi-103-e37207-s004.pdf-279-ELOVL2; medi-103-e37207-s004.pdf-283-CPT1B

Genes (11): ACOT6, ACSBG2, ALOX12, BMPR1B, CYP4B1, D2HGDH, ELOVL2, FASN, GCDH, HSD17B3, RDH11
Column: medi-103-e37207-s004.pdf-53-CYP4B1

Genes (8): ACOT6, ACSBG2, ALOX12, CPT1B, CYP4B1, ELOVL2, FASN, HSD17B3
Column: medi-103-e37207-s004.pdf-55-ELOVL2; medi-103-e37207-s004.pdf-85-CYP4B1

Genes (10): ACOT6, ACSBG2, ALOX12, CPT1B, CYP4B1, D2HGDH, ELOVL2, FASN, RDH11, TBXAS1
Column: medi-103-e37207-s004.pdf-56-ACSBG1

Genes (13): ACOT6, ACSBG2, ALOX12, CPT1B, CYP4B1, D2HGDH, ELOVL2, ELOVL4, FASN, HACD3, PHYH, RDH11, SDHD
Column: medi-103-e37207-s004.pdf-57-CYP4B1

Genes (10): ACOT6, ACSBG2, BMPR1B, CYP4B1, D2HGDH, ELOVL2, ENO3, FASN, HSD17B3, PCBD1
Column: medi-103-e37207-s004.pdf-59-ALOX12

Genes (11): ACACB, ACOT6, ACSBG2, BMPR1B, CYP4B1, ELOVL2, ELOVL4, FASN, HACL1, PHYH, RDH11
Column: medi-103-e37207-s004.pdf-60-ACOT6

Genes (5): ACSBG2, ALOX12, CYP4B1, ELOVL2, FASN
Column: medi-103-e37207-s004.pdf-61-ELOVL2

Genes (10): ACOT6, ACSBG1, ACSBG2, BMPR1B, CYP4B1, ELOVL2, ENO3, FASN, HSD17B3, PCBD1
Column: medi-103-e37207-s004.pdf-62-FASN

Genes (17): ACACB, ACSBG2, ALOX12, AUH, BMPR1B, CPT1B, CYP4B1, D2HGDH, ELOVL2, ELOVL4, FASN, HACD3, HACL1, PHYH, PRKAG2, RDH11, SDHD
Column: medi-103-e37207-s004.pdf-63-CYP4B1

Genes (12): ACSBG2, ALOX12, CPT1B, CYP4B1, D2HGDH, ELOVL2, FASN, HACD3, PDHB, PRKAG2, SDHD, SERINC1
Column: medi-103-e37207-s004.pdf-64-CPT1B

Genes (13): ACACB, ACADVL, ACSBG2, ALOX12, CBR4, CPT1B, CYP4B1, D2HGDH, ELOVL2, FASN, HACL1, HSD17B3, RDH11
Column: medi-103-e37207-s004.pdf-65-AUH

Genes (11): ACOT6, ACSBG2, ALOX12, CBR4, CPT1B, CYP4B1, D2HGDH, ELOVL2, ELOVL4, FASN, HSD17B3
Column: medi-103-e37207-s004.pdf-66-ELOVL2

Genes (12): ACOT6, ACSBG2, ALOX12, BMPR1B, CPT1B, CYP4B1, D2HGDH, DPEP2, ELOVL2, FASN, HSD17B3, RDH11
Column: medi-103-e37207-s004.pdf-68-ACSBG2

Genes (11): ACOT6, ACSBG2, ALOX12, BMPR1B, CYP4B1, ELOVL2, FASN, HACL1, PDHB, SERINC1, TBXAS1
Column: medi-103-e37207-s004.pdf-69-D2HGDH

Genes (13): ACACB, ACOT6, ACSBG2, ALOX12, AUH, BMPR1B, CYP4B1, ELOVL2, FASN, HACD3, HACL1, PDHB, PRKAG2
Column: medi-103-e37207-s004.pdf-70-ACSBG2

Genes (15): ACOT6, ACOT8, ACSBG2, ALOX12, AUH, BMPR1B, CYP4B1, ELOVL2, ELOVL4, FASN, HACD3, NDUFAB1, PHYH, RDH11, SDHD
Column: medi-103-e37207-s004.pdf-71-ALOX12

Genes (12): ACADVL, ACOT6, ACSBG2, ALOX12, BMPR1B, CPT1B, CYP4B1, D2HGDH, ELOVL2, FAAH, FASN, HSD17B3
Column: medi-103-e37207-s004.pdf-72-ALOX12

Genes (12): ACOT6, ACSBG2, AUH, BMPR1B, CBR4, CYP4B1, ELOVL2, FASN, HACD3, HACL1, PHYH, SDHD
Column: medi-103-e37207-s004.pdf-73-ELOVL2

Genes (16): ACACB, ACOT6, ACSBG2, ALOX12, AUH, BMPR1B, CPT1B, CYP4B1, ELOVL2, ELOVL4, ENO3, FASN, HACD3, PDHB, PRKAG2, RDH11
Column: medi-103-e37207-s004.pdf-74-ELOVL4

Genes (8): ACSBG2, ALOX12, CYP4B1, DPEP2, ELOVL2, FASN, HACD3, TBXAS1
Column: medi-103-e37207-s004.pdf-75-ACACB

Genes (7): ACADVL, ACSBG2, ALOX12, CYP4B1, ELOVL2, FAAH, FASN
Column: medi-103-e37207-s004.pdf-76-CYP4B1

Genes (10): ACADVL, ACOT6, ACSBG2, ALOX12, BMPR1B, CYP4B1, D2HGDH, ELOVL2, FAAH, FASN
Column: medi-103-e37207-s004.pdf-77-FASN

Genes (17): ACACB, ACSBG2, AUH, BMPR1B, CPT1B, CYP4B1, ELOVL2, ELOVL4, FASN, GCDH, HACD3, HACL1, HSD17B3, PDHB, PRKAG2, RDH11, SDHD
Column: medi-103-e37207-s004.pdf-78-ACSBG2

Genes (7): ACSBG2, ALOX12, CPT1B, CYP4B1, D2HGDH, ELOVL2, FASN
Column: medi-103-e37207-s004.pdf-79-ALOX12; medi-103-e37207-s004.pdf-206-CPT1B; medi-103-e37207-s004.pdf-238-ALOX12; medi-103-e37207-s004.pdf-282-ELOVL2

Genes (12): ACACB, ACADVL, ACOT6, ACSBG2, ALOX12, AUH, BMPR1B, CPT1B, CYP4B1, D2HGDH, ELOVL2, FASN
Column: medi-103-e37207-s004.pdf-80-PRKAG2

Genes (13): ACOT6, ACSBG2, ALOX12, CYP4B1, ELOVL2, ELOVL4, FASN, HACD3, NDUFAB1, PHYH, PRKAG2, RDH11, SDHD
Column: medi-103-e37207-s004.pdf-81-ELOVL2

Genes (9): ACOT6, ACSBG2, ALOX12, BMPR1B, CPT1B, CYP4B1, ELOVL2, FASN, PTGS2
Column: medi-103-e37207-s004.pdf-82-ELOVL2

Genes (11): ACACB, ACADVL, ACOT6, ACSBG2, ALOX12, BMPR1B, CPT1B, CYP4B1, D2HGDH, ELOVL2, FASN
Column: medi-103-e37207-s004.pdf-83-RDH11

Genes (11): ACSBG2, ALOX12, BMPR1B, CBR4, CPT1B, CYP4B1, D2HGDH, ELOVL2, FASN, HACL1, RDH11
Column: medi-103-e37207-s004.pdf-84-ACSBG2

Genes (14): ACADVL, ACOT8, ACSBG2, ALOX12, CPT1B, CYP4B1, D2HGDH, ELOVL2, ELOVL4, FASN, HACD3, NDUFAB1, PHYH, SDHD
Column: medi-103-e37207-s004.pdf-86-ACOT6

Genes (14): ACADVL, ACOT6, ALOX12, BMPR1B, CPT1B, CYP4B1, D2HGDH, ELOVL2, ELOVL4, FASN, HACD3, PHYH, RDH11, SDHD
Column: medi-103-e37207-s004.pdf-87-CPT1B

Genes (11): ACOT6, ACSBG2, ALOX12, BMPR1B, CYP4B1, D2HGDH, ELOVL2, FAAH, FASN, KMT5A, PRKAA2
Column: medi-103-e37207-s004.pdf-88-RDH11

Genes (11): ACADVL, ACOT6, ACSBG2, ALOX12, CBR4, CPT1B, CYP4B1, D2HGDH, ELOVL2, FASN, HSD17B3
Column: medi-103-e37207-s004.pdf-89-FASN

Genes (10): ACOT6, ACSBG2, ALOX12, BMPR1B, CPT1B, CYP4B1, D2HGDH, ELOVL2, FASN, HSD17B3
Column: medi-103-e37207-s004.pdf-90-ALOX12; medi-103-e37207-s004.pdf-159-ACSBG2; medi-103-e37207-s004.pdf-180-ELOVL2; medi-103-e37207-s004.pdf-187-CYP4B1; medi-103-e37207-s004.pdf-199-CYP4B1

Genes (10): ACACB, ACSBG2, ALOX12, CPT1B, CYP4B1, ELOVL2, FASN, NDUFAB1, PHYH, SDHD
Column: medi-103-e37207-s004.pdf-91-FASN

Genes (12): ACADVL, ACSBG2, ALOX12, CYP4B1, D2HGDH, ELOVL2, ELOVL4, FASN, HSD17B3, PHYH, PRKAG2, SDHD
Column: medi-103-e37207-s004.pdf-92-HACD3

Genes (12): ACACB, ACADVL, ACSBG2, AUH, CPT1B, CYP4B1, D2HGDH, ELOVL2, ELOVL4, FASN, HSD17B3, RDH11
Column: medi-103-e37207-s004.pdf-93-HACD3

Genes (11): ACAA2, ACOT6, ACSBG1, ACSBG2, ALOX12, BMPR1B, CYP4B1, ELOVL2, ENO3, FASN, RDH11
Column: medi-103-e37207-s004.pdf-94-FASN

Genes (15): ACACB, ACOT6, ACSBG2, ADH1A, ADH1C, ADH4, ALOX12, CPT1B, CYP4B1, ELOVL2, FABP1, FASN, HSD17B3, PON1, RDH16
Column: medi-103-e37207-s004.pdf-95-ELOVL2

Genes (9): ACOT6, ACSBG2, ALOX12, CPT1B, CYP4B1, D2HGDH, ELOVL2, FASN, HSD17B3
Column: medi-103-e37207-s004.pdf-97-ELOVL2; medi-103-e37207-s004.pdf-138-ACOT6; medi-103-e37207-s004.pdf-141-ELOVL2

Genes (13): ACADVL, ACOT6, ACSBG2, ALOX12, CBR4, CPT1B, CYP4B1, D2HGDH, ELOVL2, ENO3, FASN, HSD17B3, PRKAG2
Column: medi-103-e37207-s004.pdf-98-D2HGDH

Genes (10): ACACB, ACOT6, ACSBG1, ACSBG2, ALOX12, CYP4B1, D2HGDH, ELOVL2, ENO3, FASN
Column: medi-103-e37207-s004.pdf-99-ACSBG2

Genes (11): ACACB, ACOT6, ACSBG2, ALOX12, BMPR1B, CBR4, CYP4B1, D2HGDH, ELOVL2, FASN, HSD17B3
Column: medi-103-e37207-s004.pdf-100-ACOT6

Genes (15): ACOT6, ACOT8, ACSBG1, ACSBG2, ALOX12, BMPR1B, CPT1B, CYP4B1, D2HGDH, ELOVL2, ENO3, FASN, LGALS1, PCBD1, RDH11
Column: medi-103-e37207-s004.pdf-101-ALOX12

Genes (14): ACACB, ACSBG2, ALOX12, AUH, BMPR1B, CPT1B, CYP4B1, D2HGDH, ELOVL2, ELOVL4, FASN, HSD17B3, PRKAG2, RDH11
Column: medi-103-e37207-s004.pdf-102-ACACB

Genes (10): ACOT6, ACSBG2, ALOX12, CPT1B, CYP4B1, ELOVL2, ENO3, FASN, HSD17B3, PTGS2
Column: medi-103-e37207-s004.pdf-103-ACACB

Genes (15): ACOT6, ACOT8, ALOX12, AUH, BMPR1B, CPT1B, CYP4B1, ELOVL2, FASN, HACD3, HACL1, NDUFAB1, PHYH, PRKAG2, SDHD
Column: medi-103-e37207-s004.pdf-104-ACSBG2

Genes (12): ACOT6, ACSBG2, ALOX12, BMPR1B, CBR4, CPT1B, CYP4B1, D2HGDH, ELOVL2, FASN, HSD17B3, SUCLG1
Column: medi-103-e37207-s004.pdf-105-ACSBG2

Genes (11): ACACB, ACOT6, ACSBG2, ALOX12, BMPR1B, CYP4B1, ELOVL2, FASN, HACL1, PTGS2, RDH11
Column: medi-103-e37207-s004.pdf-106-ALOX12

Genes (8): ACOT6, ACSBG2, ALOX12, BMPR1B, CPT1B, CYP4B1, ELOVL2, FASN
Column: medi-103-e37207-s004.pdf-107-BMPR1B; medi-103-e37207-s004.pdf-133-CYP4B1

Genes (9): ACOT6, ACSBG2, ALOX12, BMPR1B, CPT1B, CYP4B1, ELOVL2, FASN, RDH11
Column: medi-103-e37207-s004.pdf-108-ELOVL2

Genes (9): ACACB, ACSBG2, ALOX12, CPT1B, CYP4B1, D2HGDH, ELOVL2, FASN, KMT5A
Column: medi-103-e37207-s004.pdf-109-1

Genes (15): ACAA2, ACOT6, ACSBG2, ALDH3A2, ALOX12, CPT1B, CYP4B1, D2HGDH, ELOVL2, FASN, GCDH, HACL1, PDHB, PRKAG2, SLC27A2
Column: medi-103-e37207-s004.pdf-111-HSD17B3

Genes (11): ACACB, ACSBG2, BMPR1B, CYP4B1, D2HGDH, ELOVL2, ELOVL4, FAAH, FASN, HSD17B3, RDH11
Column: medi-103-e37207-s004.pdf-112-RDH11

Genes (13): ACACB, ACSBG2, ALOX12, AUH, BMPR1B, CPT1B, CYP4B1, ELOVL2, ELOVL4, FASN, HACD3, PRKAG2, SDHD
Column: medi-103-e37207-s004.pdf-113-CPT1B

Genes (16): ACOT6, ACSBG2, ADH1A, ADH1B, ADH1C, ADH4, ALOX12, CYP1A2, CYP4B1, ELOVL2, FABP1, FASN, HACL1, PHYH, PON1, RDH16
Column: medi-103-e37207-s004.pdf-114-ACACB

Genes (13): ACOT8, ACSBG2, ALOX12, CYP4B1, ELOVL2, ELOVL4, FASN, HACD3, HSD17B3, KMT5A, LGALS1, PHYH, SDHD
Column: medi-103-e37207-s004.pdf-115-FASN

Genes (10): ACACB, ACSBG2, ALOX12, CPT1B, CYP4B1, D2HGDH, ELOVL2, FASN, HSD17B3, SUCLG1
Column: medi-103-e37207-s004.pdf-116-ACSBG2

Genes (11): ACSBG1, ACSBG2, ALOX12, CPT1B, CYP4B1, D2HGDH, ELOVL2, ENO3, FASN, HSD17B3, PCBD1
Column: medi-103-e37207-s004.pdf-117-ACSBG2

Genes (6): ACAA2, ACSBG2, ALDH3A2, CYP4B1, ELOVL2, FASN
Column: medi-103-e37207-s004.pdf-118-FASN

Genes (11): ACOT6, ACSBG2, ALOX12, BMPR1B, CPT1B, CYP4B1, D2HGDH, DPEP2, ELOVL2, FASN, TBXAS1
Column: medi-103-e37207-s004.pdf-119-ELOVL4

Genes (10): ACSBG2, ALOX12, AUH, CPT1B, CYP4B1, D2HGDH, ELOVL2, FASN, PDHB, PRKAG2
Column: medi-103-e37207-s004.pdf-120-ELOVL2

Genes (14): ACACB, ACOT8, ALOX12, AUH, CPT1B, D2HGDH, ELOVL4, HACD3, HACL1, NDUFAB1, PDHB, PHYH, PRKAG2, SDHD
Column: medi-103-e37207-s004.pdf-121-RDH11

Genes (8): ACOT6, ACSBG2, ALOX12, BMPR1B, CYP4B1, ELOVL2, ELOVL4, FASN
Column: medi-103-e37207-s004.pdf-122-ELOVL4

Genes (18): ACOT6, ACSBG2, ALOX12, AUH, BMPR1B, CBR4, CPT1B, D2HGDH, ELOVL2, ELOVL4, HACD3, HACL1, HSD17B3, NDUFAB1, PDHB, PHYH, RDH11, SDHD
Column: medi-103-e37207-s004.pdf-125-FASN

Genes (10): ACOT6, ACSBG2, ALOX12, BMPR1B, CPT1B, CYP4B1, D2HGDH, ELOVL2, FASN, RDH11
Column: medi-103-e37207-s004.pdf-126-ACSBG2

Genes (17): ACOT6, ADH1A, ADH1B, ADH1C, ADH4, ALOX12, BMPR1B, CPT1B, CYP1A2, CYP4B1, DPEP2, ELOVL2, FABP1, FASN, HSD17B3, PON1, RDH16
Column: medi-103-e37207-s004.pdf-127-ACSBG2

Genes (17): ACAA2, ACADL, ACADM, ACBD5, ACSBG2, ADH5, CBR4, CRYZ, CYP4B1, EHHADH, ELOVL2, ETFDH, FASN, HSDL2, PRKAA2, SCP2, SERINC1
Column: medi-103-e37207-s004.pdf-128-ACSBG2

Genes (17): ACACB, ACBD5, ACOT6, ACSBG2, ALOX12, CPT1B, CPT2, CYP4B1, D2HGDH, ELOVL2, FASN, HIBCH, MMAA, PRKAA2, SCP2, SERINC1, SLC27A2
Column: medi-103-e37207-s004.pdf-129-ALDH9A1

Genes (16): ACOT6, ACSBG2, ADH1A, ADH1B, ADH1C, ADH4, BMPR1B, CPT1B, CYP1A2, CYP4B1, ELOVL2, FABP1, FASN, PON1, RDH11, RDH16
Column: medi-103-e37207-s004.pdf-130-ACSBG2

Genes (13): ACACB, ACOT6, ACSBG2, ALOX12, BMPR1B, CBR4, CPT1B, CYP4B1, D2HGDH, DPEP2, ELOVL2, FASN, TBXAS1
Column: medi-103-e37207-s004.pdf-131-D2HGDH

Genes (9): ACADVL, ACOT6, ACSBG2, ALOX12, CPT1B, CYP4B1, D2HGDH, ELOVL2, FASN
Column: medi-103-e37207-s004.pdf-132-BMPR1B

Genes (14): ACACB, ACOT6, ACSBG2, ALOX12, BMPR1B, CYP4B1, ELOVL2, FASN, HACD3, NDUFAB1, PDHB, PHYH, RDH11, SDHD
Column: medi-103-e37207-s004.pdf-134-ACOT6

Genes (13): ACACB, ACSBG2, ALOX12, BMPR1B, CPT1B, CYP4B1, D2HGDH, ELOVL2, ELOVL4, FASN, HACL1, HSD17B3, RDH11
Column: medi-103-e37207-s004.pdf-135-AUH

Genes (8): ACOT6, ACSBG2, ALOX12, BMPR1B, CPT1B, CYP4B1, ELOVL2, HSD17B3
Column: medi-103-e37207-s004.pdf-137-PCBD1

Genes (14): ACACB, ACOT6, ACSBG2, ALOX12, AUH, BMPR1B, CPT1B, ELOVL4, ENO3, HACD3, HACL1, PCBD1, RDH11, SDHD
Column: medi-103-e37207-s004.pdf-139-ACSBG1

Genes (11): ACACB, ACOT6, ACSBG2, ALOX12, CPT1B, CYP4B1, D2HGDH, EHHADH, ELOVL2, FASN, SLC27A2
Column: medi-103-e37207-s004.pdf-140-BMPR1B

Genes (12): ACOT6, ACSBG2, ALOX12, BMPR1B, CPT1B, CYP4B1, D2HGDH, ELOVL2, FASN, HSD17B3, KMT5A, SERINC1
Column: medi-103-e37207-s004.pdf-142-CYP4B1

Genes (11): ACACB, ACOT6, ACSBG2, ALOX12, CPT1B, CYP4B1, D2HGDH, ELOVL2, FASN, HSD17B3, TBXAS1
Column: medi-103-e37207-s004.pdf-143-CBR4

Genes (7): ACOT6, ACSBG2, CPT1B, CYP4B1, D2HGDH, ELOVL2, FASN
Column: medi-103-e37207-s004.pdf-144-ELOVL2

Genes (13): ACACB, ACOT6, ALOX12, AUH, BMPR1B, CYP4B1, ELOVL4, FASN, HACD3, HACL1, PHYH, RDH11, SDHD
Column: medi-103-e37207-s004.pdf-145-ACSBG2

Paper: PMC11309608 (part 1 of 2)
